Paper: PMC11951529
Gene lists read by software from the paper's tables and supplementary files (Rummagene). Names were converted to human gene symbols, whatever the organism studied; row order is not kept.

Column: 12864_2025_11492_MOESM1_ESM.xlsx-Table_S9-Unnamed_1
Genes (344): COL16A1, DSCAML1, HS3ST4, SEC16B, GNG12, CDK2AP2, KIF11, HSPA6, CDKN2C, AADACL3, CAPN12, S100A9, ZHX2, HMGCS1, SLC25A34, NXPH2, SPTSSA, LIPG, GNRHR, RAMP3, INKA1, SCN7A, FCRL1, FABP3, AVP, L3MBTL1, SNAPC4, ZNF862, HPN, NR1D1, FBXW2, KIRREL3, MMP28, ATP5IF1, GPATCH2L, TOP2A, TMEM175, HECW2, PCP4L1, ANXA7, MKI67, TRIM31, DDO, SDC1, ITGB7, RFX2, WDR18, MAP3K9, MAML3, LTBP1, MAMDC4, TTLL8, BACH2, GREM1, MED15, GRIN3B, HAP1, GGCT, CENPE, COL4A1, PPFIA4, WFDC3, RNF44, COL3A1, PUS1, NCAPH, ESYT3, TMEM108, SMDT1, CENPF, MEI1, CDR2, ADAMTS13, KNL1, COL1A2, VSIG10L, HSD11B1, EIF4E3, NALF1, SERINC2, RIN3, BIRC5, CABP2, LONRF2, BOLL, CISH, S1PR5, RTTN, DOK6, KLF9, FMO1, MAD1L1, ADGRA1, STX11, BUB1B, PTX3, BMP1, ERMAP, ISL1, KIF7, CYP19A1, ANKS6, FRMPD2, PPARD, KRTCAP3, NUSAP1, KCNIP4, GNB4, GUCA1C, FDPS, EXTL1, PAH, RBM33, HIGD1C, IL34, IGFALS, PMEL, TSPAN2, MARF1, PANX1, BUB1, PYURF, ALG11, ACSS2, AHSG, RASSF10, AKNA, FOXS1, CD24, SHISA7, HMX3, PTCH2, RALYL, EPS8L2, TRIM7, RHOH, PCLAF, CLIC3, KMT2D, SDK1, OTUD7A, RRM2, SCUBE3, CHST9, FXYD7, SLCO6A1, WNT5B, PRUNE2, SQLE, CA12, KCTD19, ZSWIM8, NIBAN3, CD300LF, JAKMIP3, QTGAL, MIA, GJC3, HAPLN1, EYA2, WDR27, RREB1, CDK5RAP2, NIT2, NBEAL2, GPA33, ANKAR, TNFRSF25, ELN, CTNND2, ASIC2, GPLD1, UBE2C, CSMD2, MSMO1, SFXN3, MS4A8, SYDE2, SMIM17, RPA3, LOXHD1, GLIS1, RPL22L1, MIER2, CASP3, RBFOX1, ENKUR, ACAT2, HAPLN3, NAIP, MVK, CD74, ARHGAP36, NOXA1, MT-ND4, SFN, MAMLD1, ALAS2, DMRTA2, DEPDC1, GNRH1, ATN1, HSF4, CDH6, CIMAP1B, DLGAP5, SLC22A16, CDH24, GULP1, IDH1, SH3D19, SFRP1, ITK, RAB33A, GIGYF1, WDFY4, NADSYN1, COL6A5, NCKAP5, CPAMD8, EYA3, SLC12A3, ASPM, MIS18BP1, GALNT18, TSPAN32, TMEM98, FGF1, MOK, RYR1, CGN, SLC22A13, KIF16B, LAMA2, ACVR2B, FRRS1, PKD1L2, WNT9A, IRAK2, RUNX2, POSTN, ESRP1, SOX13, VASH2, EXO1, MPND, MAPK6, LY6G6F, DKK2, CCDC187, IL1B, NRG2, ORAI3, CDK1, ADGRL4, HMGCR, C4BPA, PRKG2, HCAR2, ZNF484, TCF7L1, SAMD3, CD3G, TEX11, MSTN, C1QTNF6, NID2, GPNMB, PBX4, E2F2, ABTB2, ARFGEF3, SLC28A1, BEST1, KCNB2, RGMA, FARP2, BICRA, PHF21B, IGF2BP3, GLP1R, ACMSD, COL24A1, RGR, SEMA5B, NREP, GALNTL6, CPLX1, TLL2, ZBTB7C, CCDC57, SLC30A2, DSCAM, TIMM17A, ANKRD37, EML6, S100A8, SRM, LIN7B, CEP164, PRR11, NMU, SULT1B1, TNFRSF9, HIVEP3, LENG8, PLEKHA7, CD209, MOV10L1, TAF11, ETV2, RAPGEF3, ARHGAP11A, PLCXD1, MVD, BLOC1S6, BAIAP3, CDCP1, CD83, DIO3, IMPG2, MYO15A, TIGIT, SLC38A8, SYCP2, LURAP1L, FAM221B, FAM222B, IRS4, GADD45A, NTS, CRYBB3, SMPD4, GPR33, BCORL1, NRROS, CNMD, PTTG1, TMEM176A, SFSWAP, RBM19, PDCD1LG2, FYB1, RORC
